Paper: PMC3675900
Source: Rummagene, which extracts columns of genes from supplementary tables. Genes are given as human symbols even where the study used another organism, and not in the table's order.

Column: v1.xml-Table_5_1-Gene_id
Genes (22): SLC27A1 SLC27A3 PMP2 FABP6 FABP9 FABP4 ACSL3 FABP1 FABP2 CD36 FABP7 ACSL4 SLC27A2 FABP5 ACSL6 ACSL5 ACSL1 FABP3 ABCG2 SLC27A4 GOT2 FABP12

Column: v1.xml-Table_5_2-Gene_id
Genes (16): NR5A2 PTGER1 LTB4R LTB4R2 HNF4A PPARA FFAR3 FFAR2 RXRA RARA PTGER3 PPARD NR1H3 PTGER4 NR1H4 FFAR1
